Paper: PMC9023463
Gene lists read by software from the paper's tables and supplementary files (Rummagene). Names were converted to human gene symbols, whatever the organism studied; row order is not kept.

Column: 41598_2022_Article_8625.nxml--Population_code
Caption: detailed description of the relevant functions and pathways of the candidate genes, see Table **2**  The candidate genes putatively associated with the plateau adaptation of Tibetan sheepMBPIK3R1IGF1RPDK1CYP2C31CYP2B4CYP2B5CYP2B11CYP1A1CYCSFZD6IFNB2ATF3PPCK1PFKFB2MMP14TGFB1TUBB4BPSMD13COL3A1COL1A2DSG3ATP6
Genes (8): MAP3K14 RPL27 RPL29 RPL21 RPL23 RPL24 RPL26 RPL18

Column: 41598_2022_Article_8625.nxml--Gene_symbol
Genes (18): PSMD13 FZD6 COL1A2 IGF1R PFKFB2 IL6 PDK1 PIK3R1 CYCS MT-ATP6 DSG3 TUBB4B MMP14 MB CYP1A1 ATF3 COL3A1 TGFB1

Column: 41598_2022_8625_MOESM15_ESM.xlsx-Target_gene_of_lncRNA-Unnamed_1
Caption: were consistent with the RNA-seq results, indicating that the RNA-seq data were reliable (Table **S10**)  Supplementary Table S10
Genes (12): EXOSC4 SLC25A48 ATF3 TTR DSG3 PKD2 ISY1 TTC38 B3GNT8 BCKDHA TRMU ACADVL

Column: 41598_2022_8625_MOESM15_ESM.xlsx-mRNA-Unnamed_1
Caption: were consistent with the RNA-seq results, indicating that the RNA-seq data were reliable (Table **S10**)  Supplementary Table S10
Genes (19): PRSS8 MZB1 CLCA1 MILR1 MMP7 CEACAM20 PTGS2 GUCA2B CES4A ATF3 CDH17 FREM3 LOX NRCAM OMD LTF TFF3 PLBD1 FOS
